Gene lists read by software from the paper's tables and supplementary files (Rummagene). Names were converted to human gene symbols, whatever the organism studied; row order is not kept.

Genes (12): GAPDH, YWHAG, CTSB, CALM1, TALDO1, CTSD, PTGES3, EIF4A1, CAP1, MTR, PKM, P4HB
Column: cells-12-00747.nxml--Gene_Name
Caption: This proteoform-to-protein comparison of mutually identified entities by 2D-DIGE and shotgun is presented in **Table 1**  Qualitative and Quantitative Proteoform to protein comparison of mutually identified entities by 2D-DIGE and shotgun2D Spot Sum CVtech (%)CALM1MSPTGES32D-WBYWHAGP4HBCTSBCTSDPKM2EIF4A1TALDO1CAP1GAPDH

Paper: PMC10000902
